Paper: PMC5430506
Gene lists read by software from the paper's tables and supplementary files (Rummagene). Names were converted to human gene symbols, whatever the organism studied; row order is not kept.

Column: 41598_2017_Article_1084.nxml--Gene
Caption: RNA was extracted from cells using the Trizol reagent (Invitrogen, Carlsbad, CA, USA). Then **1**  Primer sequencesC1QBPReverse primerCLDN4MPZL3Rnd-3Cadherin-11CTGFL1CAMCCDC80hFatIL-8Del1GAPDH
Genes (7): C1QBP, CCDC80, CCN2, CLDN4, GAPDH, L1CAM, MPZL3
